Paper: PMC2930135
Source: Rummagene, which extracts columns of genes from supplementary tables. Genes are given as human symbols even where the study used another organism, and not in the table's order.

Column: v1.xml-Table_1-Sirtuin
Genes (7): SIRT1, SIRT2, SIRT3, SIRT4, SIRT5, SIRT6, SIRT7
